Paper: PMC6409326
Source: Rummagene, which extracts columns of genes from supplementary tables. Genes are given as human symbols even where the study used another organism, and not in the table's order.

Column: fimmu-10-00362.nxml--Deficiency
Caption: models have been used to identify the impact of complement on neuropathology after TBI (**Table 1**)  Consequence of complement deficiency on outcome of neurodegenerative diseaseC3C4C5CR2C1qFBC5aCD59CR3C5aR1
Genes (5): C3 C4A C5 CD59 CR2
